Paper: PMC11964596
Gene lists read by software from the paper's tables and supplementary files (Rummagene). Names were converted to human gene symbols, whatever the organism studied; row order is not kept.

Column: mmc1.pdf-5-Unnamed_0
Genes (17): ADAM10, ANXA11, ATP7A, BLTP2, CYP7A1, DYNC1H1, FMN1, GLOD4, HLA-E, LPIN1, MAPRE1, NCDN, OPTN, RAD21, SPTLC1, TGFBRAP1, USP10

Column: mmc1.pdf-7-GTF2B
Genes (10): ATP13A3, CREBRF, EZH2, LUZP2, MCAM, PHKA1, SIRT1, SOCS1, SPAG9, TGFB2

Column: mmc1.pdf-8-Unnamed_0
Genes (11): A2M, AJUBA, ATP13A3, BAX, CDY2B, JAK1, LIN28A, MATCAP2, NOP16, SRSF1, USP48

Column: mmc1.pdf-9-MCPH1
Genes (13): APRT, BPGM, DDX5, DDX56, E2F7, MAP3K7, RBM17, RELN, SF3B4, SLC2A3, SNTB2, UBE2L3, ZNF502
